Source: Rummagene, which extracts columns of genes from supplementary tables. Genes are given as human symbols even where the study used another organism, and not in the table's order.

Genes (7): KDM5B, CEP55, PBK, CNOT9, DCAF12, SPAG1, ATAD2
Column: ijms-25-03660.nxml-Table_1-CTA

Genes (8): KDM5B, PRAME, TTK, KNL1, ATAD2, KIF20B, KIF2C, PBK
Column: ijms-25-03660.nxml-Table_2-CTA

Genes (8): DCAF12, CNOT9, SPAG1, BLTP2, KNL1, ATAD2, PBK, KIF2C
Column: ijms-25-03660.nxml-Table_4-CTA

Paper: PMC11011986
